Paper: PMC12661306
Source: Rummagene, which extracts columns of genes from supplementary tables. Genes are given as human symbols even where the study used another organism, and not in the table's order.

Column: main.nxml-Table_2-Profile
Genes (13): KRT7, KRT5, KRT3, PSMD1, DIO2, KRT1, KRT4, UBA7, KRT9, KRT10, MAB21L3, ACKR2, RPS5
